Source: Rummagene, which extracts columns of genes from supplementary tables. Genes are given as human symbols even where the study used another organism, and not in the table's order.

Genes (5): IL17A IL17B IL17C IL17D IL17F
Column: biomedicines-11-01328.nxml--IL-17_Family_Members
Caption: SpA group. The physiological and pathological effects of IL-17 family members are summarized in **Table 1**  Physiological and pathological effects of IL-17IL-17AIL-17BIL-17CIL-17DIL-17E(IL-25)IL-17F

Paper: PMC10216275
